Gene lists read by software from the paper's tables and supplementary files (Rummagene). Names were converted to human gene symbols, whatever the organism studied; row order is not kept.

Genes (14): MOG, CCL20, GFAP, FLRT2, CXCL13, CDCP1, IL12B, SERPINA9, TNFRSF11B, TNFRSF10A, CD6, CXCL9, PRTG, VCAN
Column: fcad183_supplementary_data.pdf-0-Proteomic_measure; fcad183.pdf-9-Proteomic
Caption: analyses performed separately independently in relapsing and progressive multiple sclerosis groups are shown in **Supplemental Table 1**  Click here for additional data file

Genes (19): SERPINA9, IL12B, TNFRSF11B, CXCL9, CCL20, MOG, PRTG, CD6, GFAP, SPP1, APLP1, CDCP1, FLRT2, TNFSF13B, COL4A1, CNTN2, VCAN, CXCL13, TNFRSF10A
Column: fcad183_supplementary_data.pdf-2-Unnamed_0
Caption: analyses performed separately independently in relapsing and progressive multiple sclerosis groups are shown in **Supplemental Table 1**  Click here for additional data file

Genes (5): IL12B, PRTG, GFAP, SPP1, MOG
Column: fcad183_supplementary_data.pdf-3-Predictors
Caption: analyses performed separately independently in relapsing and progressive multiple sclerosis groups are shown in **Supplemental Table 1**  Click here for additional data file

Genes (6): GFAP, COL4A1, MOG, CNTN2, PRTG, IL12B
Column: fcad183_supplementary_data.pdf-4-Unnamed_0
Caption: analyses performed separately independently in relapsing and progressive multiple sclerosis groups are shown in **Supplemental Table 1**  Click here for additional data file

Genes (6): SPP1, GFAP, PRTG, COL4A1, APLP1, FLRT2
Column: fcad183.pdf-11-Unnamed_0

Genes (7): TNFRSF11B, SERPINA9, SPP1, CNTN2, GFAP, MOG, IL12B
Column: fcad183.pdf-11-Unnamed_3

Genes (5): MOG, SPP1, APLP1, GFAP, CD6
Column: fcad183.pdf-13-Unnamed_0

Paper: PMC10288551
